Gene lists read by software from the paper's tables and supplementary files (Rummagene). Names were converted to human gene symbols, whatever the organism studied; row order is not kept.

Genes (11): ARHGEF15 C12orf57 C3 C4A C5 C9 CENPX DIO3 ELSPBP1 MAB21L3 USE1
Column: Table_1.xlsx-Sheet1-Well
Caption: There were 76 IRGs ( **Supplementary Material S2**)  Click here for additional data file

Paper: PMC9682206
